Paper: PMC9531454
Source: Rummagene, which extracts columns of genes from supplementary tables. Genes are given as human symbols even where the study used another organism, and not in the table's order.

Column: 40659_2022_Article_398.nxml--Gene_name
Caption: at 95 °C for 2 min, followed by 39 cycles of 95 °C for **1**  The genes and primer sequencesAMHBOLLCDC25ACDKN1ACDKN1BCREMCYP11A1DAZLDNMT1DNMT3ADNMT3BFOXA3FSHRGAPDHGFRα1HO-1HSD3B3INHBBKeap1LDHCMKI67Nrf2NQO1PHBSHBGSOD1SOD2SOD3SYCP3TSPOWT-1
Genes (27): SHBG PHB1 SOD2 TSPO INHBB DNMT1 BOLL CYP11A1 MKI67 NQO1 WT1 CDKN1A SOD3 CDKN1B DNMT3B FSHR HMOX1 SYCP3 LDHC DNMT3A DAZL SOD1 GAPDH AMH FOXA3 CREM CDC25A
